Paper: PMC5993189
Source: Rummagene, which extracts columns of genes from supplementary tables. Genes are given as human symbols even where the study used another organism, and not in the table's order.

Column: NIHMS78016-supplement-Table_S1.xls-Analysis-Proteins_found_to_be_below_threshold_in_two_experimental_repeats_of_at_least_one_PD_experiment_Flag-MMS19_or_Flag-MIP18_PD
Caption: spectrometry analysis, and the number of total peptides of all detected proteins was evaluated (**Table S1**)  Mass spectrometry analysis of Flag-MMS19 and Flag-MIP18 interaction partners in the presence or absence of the partner protein (total peptide counts of all detected proteins). Related to Figure 6
Genes (17): EDC4 TAF4 PPP6R3 TYW1 SSH2 FLII JAK1 FMNL2 ELP1 MLF2 RTEL1 CD55 ERCC2 WNK1 DNA2 CSE1L CALU
